Paper: PMC12853506
Gene lists read by software from the paper's tables and supplementary files (Rummagene). Names were converted to human gene symbols, whatever the organism studied; row order is not kept.

Column: rmdopen-12-1.nxml-Table_2-Unnamed_0
Genes (16): B2M, CDHR2, CES1, COL18A1, COL6A3, CRHBP, CST3, EFNA4, HSPG2, IGSF9, PLAT, RBP5, RELT, RIDA, SHISA5, UMOD
